Paper: PMC11657764
Source: Rummagene, which extracts columns of genes from supplementary tables. Genes are given as human symbols even where the study used another organism, and not in the table's order.

Column: 13018_2024_Article_5355.nxml-Table_1-Gene
Genes (6): CCL5, CHI3L1, MMP13, MMP3, TIMP1, TNFAIP6
